Paper: PMC12041775
Gene lists read by software from the paper's tables and supplementary files (Rummagene). Names were converted to human gene symbols, whatever the organism studied; row order is not kept.

Column: Table1.docx-0-Gene_name
Genes (77): ABL1, APOA1, APOE, APP, ATP13A2, ATXN3, BCL2L1, BDNF, CALM3, CALML3, CALML4, CALML5, CALML6, CLU, CRYAB, CTSD, DNAJB1, EGFR, FBXO7, FYN, GAPDH, GBA1, GIGYF2, GSN, HDAC6, HSP90AA1, HSPA1B, HSPA4, HSPA5, HSPA8, HSPA9, HSPB1, HSPB2, HTRA2, HTT, IAPP, INS, KLK6, LRRK2, MAOA, MAOB, MAPT, NEDD4, NR4A2, NRGN, NUCLEOLIN, PARK7, PINK1, PRKN, PRNP, PSEN1, PSMC1, RAB1A, SLC18A1, SLC18A2, SLC1A2, SLC6A2, SLC6A3, SNAP25, SNCA, SNCAIP, SNCB, SOD1, SQSTM1, STUB1, SYN1, TARDBP, TLR2, TLR4, TPPP, TTR, UBB, UBC, UCHL1, USP9X, VDAC1, VPS35
